Paper: PMC11440915
Gene lists read by software from the paper's tables and supplementary files (Rummagene). Names were converted to human gene symbols, whatever the organism studied; row order is not kept.

Column: 12885_2024_Article_12968.nxml-Table_1-Gene
Genes (7): ARID1A, B2M, ELF3, OR6B1, RHOA, RPL22, TP53

Column: 12885_2024_12968_MOESM4_ESM.xlsx-Additional_file_4-Unnamed_1
Genes (104): ACVR2A, AFAP1L1, AGAP2, AKAP7, ANKRD17, ARID1A, ARID3C, ARMC7, ARV1, B2M, BAX, C1QTNF5, C1orf115, C6orf89, C7orf57, CASP5, CCDC27, CCDC28A, CCNA1, CD3G, CDH1, CLEC2B, CNBD1, DAZAP1, DDX27, DEMA1, DENND1C, DYNLT5, EDNRB, ELF3, ERCC1, FAM20C, FAS, FBL, FHOD3, FKBP1B, GNAQ, GPN1, GPR160, H2BW2, H3C2, HNF1A, HSPA12B, HSPB2, HTR3D, ICA1, IFIH1, ITK, IVL, KLF3, KRAS, KRTAP10-7, LARP7, MUC4, MYL11, MYO6, NDUFC2, OR13C5, OR6B1, PCDHGA2, PCIF1, PHACTR3, PIK3CA, PIK3R1, PIP4K2A, PPP1R16A, PPP1R1A, PRR11, PTEN, PTPN4, PYGO2, RAB42, RAPGEF5, RB1, RBBP8, RCBTB2, RHOA, RNF43, RPL22, SBNO1, SERPINB10, SF3B4, SH3TC1, SLC10A6, SLC17A5, SLC27A3, SLC60A2, SMAD4, SMTN, SRFBP1, TAC4, TARS2, TAS2R14, TBX4, TGIF2LX, TM9SF3, TMBIM4, TMCO2, TNKS2, TP53, XPOT, ZNF416, ZNF501, ZNF524
